Paper: PMC12840044
Gene lists read by software from the paper's tables and supplementary files (Rummagene). Names were converted to human gene symbols, whatever the organism studied; row order is not kept.

Column: cimb-48-00094.nxml-Table_2-Gene
Genes (6): BRCA2 E2F3 FARP2 H1-1 MED1 PITPNB
